Source: Rummagene, which extracts columns of genes from supplementary tables. Genes are given as human symbols even where the study used another organism, and not in the table's order.

Genes (6): C2, C3, C4A, C5, C6, C9
Column: v1.xml-TABLE_II-Component

Paper: PMC9075162
